Source: Rummagene, which extracts columns of genes from supplementary tables. Genes are given as human symbols even where the study used another organism, and not in the table's order.

Genes (1000): EEF1A1, BUD31, HMGB1, PARP14, HDGF, ST7L, ASXL1, MAN1C1, SF3B1, STK4, HNRNPH3, PSMB9, SRP68, ATF7IP, TUBB, YWHAE, HMGCS1, KDM3B, RFX3, ITSN2, MYO9B, NFKBIE, BMF, ZWILCH, SIL1, CDC37, MEF2D, OGA, CUEDC2, LTAP1, SETX, ELOVL5, CABP4, SELENOO, ALPK1, DDX5, MLLT6, CDKN1B, ZBTB21, KIF21B, KIF22, THAP9, CSK, RAB1A, IL2RA, IQCN, RPL3L, PAGR1, NMRAL1, MBNL1, RBMXL1, RPL3, HNRNPF, SLU7, RPL17, RPL28, MTMR4, FRYL, SUDS3, TNFRSF1B, NSMCE1, DDX18, ZBTB37, ZBTB1, ALDH16A1, CGAS, PNRC1, LIN54, SFMBT2, PCF11, PTPN1, TNFRSF13C, KIAA0040, CDC42, RPL32, RIPOR2, LETM2, SLC16A13, SNX5, STAT3, RBM39, BCL6, SARAF, NAT10, CCDC69, TNF, CCT5, BCLAF1, MBD1, MYO1G, ANXA2R, NT5DC2, PPP1CA, CLDND2, NAA38, BEST4, CHD3, HMGN4, SH2D3C, NPAT, ILF3, VSIR, CLP1, UBE2L6, CCDC78, SP100, PRR7, C11orf98, MCL1, RBM4, PPM1M, TGFBR2, HECA, FBRSL1, CD274, CDT1, CD52, ISG20L2, EGR3, SNU13, RPL17-C18orf32, ABHD14A-ACY1, RB1, CREM, ISYNA1, HEXIM1, FOXJ2, TNNC1, HSP90B1, RPL21, PTPRCAP, TMSB4X, CCDC102A, TNFRSF14, CIC, FLI1, LSM3, PMVK, COXFA4L2, EVI2A, TERF2IP, CMTM7, TSPYL2, NAF1, PCBP1, ZNF837, PPP1R10, ICAM2, TAPBPL, DXO, HLA-DMA, PTOV1, ZNF143, FKRP, RFX5, AGER, PLEKHF2, SF1, BRD2, UBE2B, CRIP1, RNASE11, LRRC8C, ERO1B, TRABD, KMT2D, AMDHD2, DDX17, DENND2D, HSPA4, PPP1R15B, EDEM1, BTN3A2, NABP1, DHH, EWSR1, GIT2, UFSP2, TMC8, RMI2, C7orf25, UBALD2, AATF, TRABD2A, PPP1R16B, RBM14, ERCC5, WRAP53, TRIM46, NFKBIZ, MVB12A, CBX8, SRGN, TSSC4, CCDC184, RBBP6, VPS37B, HLA-F, TMEM179B, RGS1, NAT14, CAPZA1, C12orf57, CEP95, TRIM22, GABARAP, TMEM59, NECAP1, NCOA3, C18orf32, PYGO2, GART, PRKD2, SNRPA, REC8, TGFBR3L, RBM14-RBM4, ATM, ETF1, RPAP3, ATP6V0C, TAP2, OR10AD1, ELL3, GRK5, SLC2A3, DVL2, SIT1, ZNF581, SINHCAF, TRAF1, GRB2, SRSF2, UBAP2L, EIF4A2, RPL12, ITPR1, FBL, RELT, U2AF2, NOLC1, FBXW7, RGS19, BTBD19, FAM131A, DDX47, STAT1, CARNS1, MED26, TSPYL1, MRPL49, RAB8B, TELO2, B9D2, BPGM, USP11, PHF1, TMEM115, MYNN, CCDC107, DENND4A, TMEM208, LSM8, ARID3C, MZB1, GATAD2B, NPM1, RAD23A, DNAJB4, FUZ, HCST, UBB, PHOSPHO1, GIPC2, TMSB10, CDK9, PIP5KL1, BCKDHA, CLK1, TBL3, RAC2, CCNL1, DDX21, EIF1, HERPUD2, ANKRD12, IFT57, RUNX3, ROMO1, DEDD2, PSMB8, PDE4A, CYLD, LMNTD2, MTFR2, HOXC8, REL, TBC1D7, ATP5IF1, CBARP, UQCC5, AP2B1, TAP1, CBX3, CCDC106, UIMC1, RPRD2, OPRL1, PRRT2, ZC3H4, RPL13A, NR4A3, GLS, ARHGDIB, KIAA0586, TGFB1, LCP2, HEXIM2, HAUS8, ULBP1, CSRNP1, GNL1, HNRNPUL2, SQLE, PRDM1, MGRN1, ANKRD34A, TAOK2, PGAM1, TMEM140, OVCA2, EMC3, MAP7D1, CSF1, DNAJB6, RPS5, PPP1R35, YEATS2, USPL1, MED29, STIM1, GLIS2, DDX56, LBX2, KXD1, C16orf86, ZBTB25, FAM219B, VAMP2, SDF2L1, TIFA, SMC4, NOP56, FIBP, IRF2, CIRBP, APOA5, SMARCC2, KIF2C, LIAT1, RNF139, RHD, SRRM2, RPL8, APTX, HNRNPR, HSP90AB1, CD84, TBC1D10C, CFLAR, NXF1, ANAPC13, MYL6, TRIM69, DDX24, SAE1, RPL5, OGFR, SPG11, HLA-E, PARP16, HNRNPC, ZBTB4, SPDYA, EEF2, GRWD1, BSCL2, CDKL3, PROB1, SLC75A1, FMNL3, RNF5, CD68, DDIT4, TRIB2, NSUN6, SPEN, INTS13, IRF9, RPLP0, PIPOX, MDC1, LUC7L2, PIP4K2A, CCDC85B, RNF149, KMT2E, ABHD17A, STIP1, RNH1, ETFB, G3BP2, PHF12, ATF4, DUSP1, MGME1, ASB2, MASTL, KLF6, ANO8, UBQLN1, BAHD1, HSPE1-MOB4, SFPQ, SELENOK, TYK2, PDAP1, RPLP1, LDB1, IRF4, SLC35G6, VAMP1, KPTN, MR1, APOLD1, TYMP, DUSP10, TOB2, LST1, TYW2, BCL2L11, STK17B, DERL3, C4B, IFIT2, MDFIC, JUND, NEU1, STX10, ABI1, IKZF3, PDCD4, ZMYND10, ARID5A, PBXIP1, PRR3, CSKMT, SND1, SON, HLA-C, HSPA1A, MORN3, PGAP2, TCEANC2, DUSP4, LRRC8D, CATSPERZ, GPR155, RGCC, DDX39B, SKI, SRRD, TMEM238, BMI1, GRIN2D, FAU, VPS35L, PER1, HES7, PLXDC1, DAD1, MRFAP1, RLF, CNN2, TBC1D31, BIN3, U2SURP, ARSG, CACYBP, C17orf75, WDR74, CYTH1, SHISA8, MYCBP2, MRPL55, ARF6, KNTC1, PSMD5, IMPDH2, CD44, RNF167, SIK3, MRPL24, SHC1, SLC23A1, TGIF2-RAB5IF, ZNF526, ALOXE3, TBKBP1, WDR83OS, FMC1, BORCS6, CUTA, PSMA3, DAPK3, DNMT1, NFKBID, FAM78A, DDX23, TSPAN14, ZNFX1, EIF4A1, LBH, RRP12, GLCCI1, HIC1, PPP1CC, CALR, ANXA6, ZPR1, SRSF3, ARIH1, ITPRIPL1, TM9SF2, CD72, GPR152, KCNK4, ZNF627, MED25, SAFB, RNPEPL1, IFFO2, RPS20, SRSF7, BTN3A3, GTPBP3, IDH3B, OR2B2, RAB1B, MBD6, ABCA2, HNRNPA2B1, SLC6A6, LHX9, CD69, BIRC3, MARK3, ACD, UNK, C4A, CNIH2, SNAPC5, ST3GAL5, RBM23, VCP, PANK2, ESYT2, YWHAQ, USE1, CHD2, PPIL2, HSPA8, OSBPL3, SEC24B, FOXJ1, ZACN, PREX1, IFI27L1, RHOG, CYB561D2, TMEM91, SRA1, CEACAM21, SNX20, RNF166, RGS16, UBALD1, MCM5, TBPL1, SAFB2, YBX1, WNT1, SERINC4, DUSP5, YPEL5, TAOK3, RPS19BP1, TRMO, DYNLT1, FNBP1, SLC12A6, TMEM259, SLC3A2, JOSD1, PHF20, TROAP, IPO4, B3GAT3, ROM1, CKS1B, NPRL2, ZC3H7A, STRN4, S1PR2, RNF213, SLFN12L, RC3H2, GLI1, NSMF, RNF151, HLA-DQB1, PSMA4, GAL3ST4, DAZAP1, TP53INP1, RPL41, UBE2K, LTB, BCL2, SLC25A11, NDUFV2, BATF, COQ2, AFF4, RAPGEF1, PTPN6, COG4, MED28, GJC2, RPS16, JMJD6, GTPBP1, MDM4, RFX1, HNRNPU, POLD1, SDHC, NMB, RPS12, TECR, TIMM9, CCDC97, MOGS, RAB30, TEDC1, YME1L1, DUSP7, ZNF346, NUFIP2, DHX36, SNN, CNBP, ACTR3, JARID2, PIK3IP1, COTL1, PLEKHJ1, TRAPPC3, MAFK, XPC, RPUSD2, ERAP2, AHR, LEPROTL1, NLRC5, POLR2A, ANKRD44, SEMA7A, PRMT9, FUBP1, AKT1S1, RPS2, FBXL15, KYAT3, SSBP4, PBLD, TENT4A, HSPH1, ABHD14A, SYNGAP1, FOXO6, ACTMAP, C1orf35, PELI1, CHAMP1, RPS27, KCNN1, IER2, STX5, HLA-A, PPP4R3B, RASSF1, PARD6A, LYL1, RPS15A, CCNH, CBX5, PRMT5, USF1, EML4, NSD3, PCBP4, GLIPR1, FARSA, ASB8, TBL1XR1, MAP2K7, ELAVL1, SCO2, FOSB, ILF2, CCDC88A, NDUFB10, CISH, RPLP2, USO1, HNRNPM, SLC35A4, MPZ, NDUFAF3, ISG15, RASA3, ZCWPW1, UBXN11, WDR24, GUK1, FGFR1OP2, EIF4G2, LPCAT1, PLEKHO2, TRA2A, GBP4, RELA, ADGRE5, PTTG1, MYO1F, RCC1, IKZF1, MAT2B, HOXC4, EIF5, TRAF3, EML3, PABPC1, POLR1C, HOMER1, HSPA5, BACC1, CD74, HNRNPA1, DDX3X, CDC25C, ATP5F1D, ANKRD13B, TRA2B, CHORDC1, CLEC2B, IL10RA, TXNDC15, POLDIP3, IFITM1, POLR2E, OTULIN, SIRAL2, SNAPC2, SERINC3, MRPS34, DPM2, BTN3A1, STAG2, EVI2B, PSMA2, RHBDD3, AGFG2, RPF2, CDK6, PRCC, ARID5B, WDR38, GRK2, ANKMY1, CTRL, ZFP36, SYTL3, HLA-DPB1, CENPN, RBM15B, TXNIP, ARPC2, PYGM, PLAG1, C17orf107, PICALM, ATP8B2, RPS19, DLX2, ELL2, HLA-B, CHST11, MKLN1, SMDT1, SLC39A1, TPT1, MTDH, MAPKAPK3, GPBP1, RNF225, CYBA, ZNF335, CTU2, MYL6B, PPP1CB, HMOX2, HSPE1, TTC9C, PHRF1, PFAS, HNRNPD, EME2, HSPA1L, PEX12, GNG3, SLBP, RILPL2, RPL27A, TMBIM6, PIH1D1, PTGES3, SLAMF1, SF3B3, GPR132, TMC6, HYPK, TNFSF9, FOS, YPEL4, SEMA4D, SPAG4, TMEM223, CA11, ZYX, C1orf54, RSRP1, MFSD11, RPS6KB2, ITGA4, PAF1, NFS1, UBE2Q1, PDE7A, KLHDC7B, HSPA1B, PCGF1, CORO6, PPP1R12C, ZFP36L1, NOP58, PTX4, HAPSTR1, PIK3R4, DNAJA1, UBE2S, ZNF580, MRPS18B, LSM14A, PATL2, INTS5, NXPH4, ZNHIT2, LSP1, RASSF7, RPL37, AKIRIN2, GALR2, PAIP2, CREB3L4, RPS8, GSTO2, RNASEK, MRFAP1L1, ZNF34, WNK1, SF3A2, CHI3L2, DYRK1B, TBC1D7-LOC100130357, HLA-DRB1, HPS4, UBE2H, NAB1, DDX6, STOML2, GPR183, WHRN, TBC1D17, PIDD1, PTPRC, CIMAP1B, ITPA, LRSAM1, SUPT5H, GADD45B, ACTRT3, ANKRD13A, WBP1, LTA, NBPF1, SLC16A3, NDC80, UFC1, HNRNPA3, SLC16A11, GNB2, ZC3HAV1, STAG1, CORO1B, SUSD6, BTG1, NUP98, METRN, PPP1R2, MEPCE, CHRNE, ST3GAL1, TRIR, CTC1, PSMB10, TSLIG2, METTL4, LKAAEAR1, TANK, SECISBP2, DALRD3, PBX2, CFAP96, PIK3CG, TGIF2, UBE2N, ARF1, MRPL32, WHR1, SH3BP1, B2M, LOXL3, ITGB7, SHMT2, GPSM3, LHX1, XRCC5, MPDU1, GEMIN6, VPS18, METTL23, FUS, CCT4, APOL2, SLC35B2, AP1G1, ELOF1, SEC31A, CRTC2, NUB1, IRF1, HAGHL, CHCHD7, INPP4A, PPP1R9B, PLEKHG2, DDIT3, NISCH, SUSD3, POLG2, CCNI, BST2, COX20, TMEM151B, CDH15, RPS11, PTPN22, PNKP, TTYH2, RSRC2, ATP5PO, LIX1L, TNFRSF18, BTG2, RPL35A, PPP4C, BAIAP3, MIB2
Column: 41588_2026_2755_MOESM6_ESM.xlsx-top1k_proteinCoding_gene-Topic16_Gene

Genes (1000): POLG, FAM114A1, CERS4, CLDN3, PTPN21, VIL1, TRPT1, RORC, KRT40, DDO, C3orf70, CABLES1, MFSD12, SFRP2, SAMD5, NPDC1, DMBT1, PKHD1L1, MUC5B, UBXN10, C11orf58, KLK1, REP15, GPX2, NUMA1, HPN, FOXO6, DEFB114, MNX1, LYZL6, PCSK9, MRPL58, SOWAHA, COL16A1, SACK1E, BLCAP, KLK2, GP2, LRRC69, BTBD17, RALYL, BTC, MICAL1, RPL38, HS3ST6, SLC43A1, MARVELD3, ITGA6, TNNT1, IZUMO1R, MYOM2, BAIAP2L2, IL22RA1, UACA, DLL4, SMIM24, CREB3L1, LGALS4, OVGP1, FUT2, B3GNT8, ZP2, MADCAM1, CAPN9, GALNT5, MLPH, MFSD6L, ARMC12, IL37, BMPR1A, ANXA13, PLA2G4B, EPN2, GARIN4, WNK2, CCND2, CDCA7L, TNFRSF11B, FSTL4, AMER3, SRCIN1, SMIM20, S100A1, ETS2, PLEK2, TPPP3, ADGRB2, KY, RAPGEF5, SPRY4, DACH1, SLC24A3, GRB14, C3orf52, REG4, GFRA3, SHC3, FAM81A, HRC, SH3GL2, CHRM1, TIMP4, FOXA2, DNAAF3, CADPS, MT3, PKDCC, CPNE4, PLEKHB1, NTMT1, CTNNA2, ANKFN1, FFAR2, MYO10, KCNK1, SPINK7, DGAT2, LACTBL1, SLC16A2, TMEM236, PLD1, CCDC188, BRINP3, MMP10, C2CD5, HMGA2, STK31, PRR15L, KCNV1, MAP7, IGFALS, NFE2L2, RXFP4, PPP1R3A, LRRC10B, FAM181A, KRTAP16-1, ZNF296, ATG101, RIPK4, OSR2, MYRIP, VSTM5, PTGFRN, CACHD1, PMFBP1, THRB, MCF2L, MRAP2, C11orf87, DAGLA, GALNT12, ERGIC1, BCO1, TBC1D2B, SLC5A1, LMOD2, TOR4A, CDC42EP5, RAB20, PTGES, TXNDC5, GRHL2, TPM1, FAM222A, ENTPD8, STARD9, GSDMA, OR51Q1, STARD13, ADH7, ARHGEF28, WNT4, SMOC2, PLEKHH2, DNAH9, HECW2, KRTAP10-5, LARP1, DSC3, FAM167A, RNASE1, FGF21, EFNA1, KLK11, LRTOMT, SNTB1, KRT8, GNG4, GJB1, NTN4, GSE1, ME3, TECPR1, KCNE3, NRTN, GNMT, PPP1R36, RUNX1T1, SLC38A3, REG1A, ZNF395, DAG1, FAR2, CRYBB2, CFAP73, RGPD4, AMIGO2, PLCXD3, HSPB1, MGAM2, ISL1, CASZ1, SEL1L3, INTS8, WNT9A, WIPI1, RET, KRTCAP3, ITLN2, FMOD, CSRNP3, SULT2B1, LHFPL3, TRIM15, KRT15, FOXA3, PDGFB, QRFP, NHLRC1, SYT8, PSMF1, RASEF, SPMIP1, NNAT, ITGA11, C6orf132, PGCKA1, B3GNT6, SIDT1, CD9, ZNF311, TMED9, SCN9A, ST6GALNAC1, NEURL1, OLIG3, LHFPL6, PLXNA2, PCDH15, SEMA5A, SSBP3, SULT1C3, NPW, MYO5C, NDUFA9, EMP2, ARHGAP25, PKP2, PIGR, NSUN7, C20orf202, IRF2BP1, FAM181B, ERMN, NUDT22, CCDC12, TRPM6, ADGRG7, RIMS2, DNAJC4, NQO2, ARHGAP8, TRMT9B, MYO1E, KCNMA1, CPVL, DHODH, ELOVL7, KRT18, PRDM16, HOXA4, ARHGEF38, SLC7A11, ADAMTS9, LYZ, SULT1A1, EPHA7, LTBR, GPR153, VWA2, AADAT, DCDC2B, PHGR1, HABP2, DLL1, FXYD1, BHLHA15, AZGP1, DAPK1, OR5M9, CACNB2, SPSB3, SLC40A1, BSND, C2CD4D, DRP2, TPSG1, HNF4A, AGPS, TUSC1, CDC50B, RNF186, CYP27A1, TFCP2L1, NCDN, CASR, MYCN, GPR37, SMIM22, AGXT, CRISP2, PADI3, STXBP1, KRTAP29-1, GPR142, TOX3, PLP2, ANGPTL4, C1QTNF1, F10, CACNA1D, TPBG, FUT7, DEFA3, RRBP1, PRPH, GNE, DOK7, TBX3, CBLN1, KRT25, SLC25A34, ATP2A3, DEPP1, CHRM3, ERN2, DOP1B, FOXA1, ANO9, CAMK2N1, RBBP8NL, SHC2, ADGRG1, MS4A6E, TMCO2, ZNF697, PRKCG, PLEKHG3, KCNQ1, SH3BGRL3, PKD1L2, EFCC1, TMPRSS7, STC2, KSR2, HERPUD1, ATP8B1, SYNPO, SSTR2, KRT86, PAX9, EPHB2, CABP5, FBXO16, EIF4EBP1, EPHB4, ONECUT2, SIX5, DNAH11, XBP1, HID1, GDAP1, RFX6, FIGNL1, BACE2, TRIL, IL17RE, CPLANE2, HOXC4, CLRN3, ENO4, LY6G6D, APOL4, SP5, SGCD, TSC2, C9orf152, VDR, MFGE8, IMPG1, KCND3, PLA2G2E, KCNJ2, FAM90A1, FAT1, RAMP1, RGS14, BMP7, UGT8, ANKRD22, PPP1R37, CA9, CYP2C8, MCCC1, CRACR2A, PDIA5, KRTAP9-7, PLCB4, CHPT1, SCNN1A, PCED1B, FHL2, CA8, SACK1F, SLC26A5, SMIM31, AQP3, PRUNE2, KIF12, VPS53, TMEM177, SHANK2, DYDC1, CGNL1, ERLN, CLUL1, CCL26, NBL1, GPRIN2, TSPAN15, MUC2, LECT2, PATZ1, SIRPA, ADAMTS19, IGFBP2, MRPS35, GRAMD2A, PLPPR1, MYH7B, PPP1R1B, TM4SF5, SPDEF, PDGFRL, ENG, SIDT2, SERINC4, MT1E, MRPL27, COL21A1, TCF23, CDH1, CDCA7, CCDC190, DNAJC12, DSG2, TMEM238L, TPSB2, GRAMD1A, CFAP161, ARHGEF39, RINL, BMP4, NR0B2, STXBP6, HOXB9, ARHGEF26, SLC52A2, CABLES2, GOLGA7B, HGD, POU2AF2, CCL25, SMAD9, F2, HAPLN3, CHRNB4, ATG2B, SOX13, SYT13, OCA2, SERPINA1, EME1, GNA14, LAMB1, MPIG6B, SLCO4A1, NECTIN1, PRSS16, PDGFD, CEACAM16, MYMX, WNK4, PKD1L3, SPINK1, ANXA9, RASL10A, CLDN4, PTGDR2, AMPD3, CHRM4, SLC52A3, ARHGAP24, KIF19, TAAR2, TAGLN, NTHL1, GDF15, SH3PXD2A, IL17RB, TEX44, PLCL2, STK3, SIPA1L2, PLA2R1, TRERF1, TCEA3, OR5M8, TINAGL1, RHOH, RNASE4, CXXC4, RASAL1, KIAA0319L, TFF3, APOBEC4, PRR15, UBL4B, TMEM229A, FBXW10, LYPD6, MS4A8, FAM110C, SYNGR2, SLC7A4, ZNF804A, KLF4, ABI3BP, TSPAN13, HMG20B, SLC12A9, ESRP1, RABL6, HOXC9, PTK6, PRLHR, ZNRF3, TRAF7, IQCC, SRPK3, CRACR2B, GHRH, TJP2, SACK1B, CALML3, PBOV1, C1orf87, SLC16A7, AVPR1B, SLC12A8, WEE2, LYLDT1, MYADM, ZNF598, CTBP2, CIT, LFNG, CCDC125, FNDC11, RBP3, TEAD1, LIPG, GSKIP, WFDC2, LRRN1, PHGDH, DPY19L3, MMP1, BEST2, AKR1C4, LYSMD4, TRIM36, SDC1, SRMS, HEPACAM2, GGTLC1, SPACA4, AGR2, SIX2, UGT1A6, PPIC, SHISA3, GATA5, RUSC2, NKX2-2, OR5M3, MIA3, CRYBG1, TDRD5, OTOF, FAM151B, MSMB, FABP2, ATOH1, ITGB8, SHROOM2, AMBN, SNAPC3, CCL20, UNC93B1, SYP, ACTN1, SLC22A23, PER2, BCAS1, CYP2A7, CDHR1, ISX, POM121L2, PLA2G2A, KRTAP9-6, MRGPRE, ITGA9, HTR1B, CLCA1, MATN2, SPTBN2, CBFA2T2, GKN1, ATP6V1C2, ANO7, JPH1, DOCK6, ESPNL, ADAM2, UTP25, ANP32D, EPB41L4B, BRI3, IL9, APLN, PIM3, RETNLB, SPPL2C, FUT6, KCNJ3, KRTCAP2, PSAPL1, UNC93A, CYTIP, PRR36, GPR143, ARX, CPSF4L, TRAF5, ARHGEF16, TMEM61, GBX2, MALRD1, TTYH3, CDX1, CHDH, ZXDC, LPCAT2, MAP1LC3A, ZNF503, CYP2A6, URAD, ARNT2, PDE3A, PID1, SYN2, CDRT15L2, FBXW10B, LRRC71, TTC6, DEFA6, ZNF462, SERPINB5, CDX2, KCNN2, S100A6, MC4R, PADI2, LRTM1, MTMR7, MAPK15, HYPK, CADPS2, NBEAL2, TNFRSF11A, KRTAP4-1, BARX2, CDH20, PITPNM2, LARGE2, TMEM210, SLC26A1, NKX6-2, PDZRN3, ARSD, CRYBA2, MDK, FCGBP, MYOM3, TEKT3, LRP5, TMEM11, MYO7B, KCNH6, EML1, FKBP5, SCN4A, REG3A, DNPEP, LENG9, SLITRK3, HOXA3, MAPKAPK5, WASF3, CSF3, FAM149A, EXOC3L4, KRTAP10-4, PRKCD, EPN3, ZNF215, CCDC33, KRTAP9-8, PIGT, CNTLN, KRTAP9-4, ABO, BANF2, OVOL2, FAM120B, SLC6A9, KLK3, SLC28A3, FUT1, EPHB3, NDUFA5, SSTR1, ODC1, MUC13, SLC25A21, UGT2B15, PPM1A, LRRC31, MID1, SPAG17, GFER, C11orf52, RASIP1, DACT2, FZD9, NEDD4L, ZFPM1, SERP2, RNF125, VWA5B2, CLCA2, GRIA4, PDZK1IP1, INF2, BCL11A, BHMT, NBEA, PKP1, AGPAT2, SLAMF8, KCTD3, KCNH8, CYP2W1, DEFA1B, IFNA6, IRF6, TGM4, MSX2, SEMA3F, SDC2, USH1C, RBSN, FOXN1, SOX9, MRPS18A, CACNG1, EDN2, HPCAL1, IL1R2, RIPOR3, PUSL1, MYO5B, PAGE2, ENTPD2, CNN3, CXCL12, NIPAL2, ACAP3, KRTAP3-1, MED16, KLK12, GFI1, MAB21L4, HNF4G, DEFB113, FXYD3, SLC18A1, WIZ, AGBL4, ACVR2B, PPM1H, TEF, PLAGL1, DEFA5, NOXO1, HES2, ROR1, SYT17, LGR5, PIWIL4, OSBPL5, PDE9A, CACNA2D2, NEUROG3, RAB15, SLC25A48, NPIPA5, GPR148, PLA2G3, FUT3, FURIN, ACP4, GPC4, CAMTA2, PROM2, FJX1, PITX2, CSTL1, PHYHIPL, LIPI, C2CD4A, ABHD16A, PPARGC1A, PSAT1, CAPN8, KRTAP3-3, PDX1, NOTUM, KCNK2, KCNIP3, CLDN18, ITLN1, HS3ST5, FUT4, MBNL2, ATOH8, SAMD7, KRTAP9-9, KATNAL1, CHST5, ALDH3B1, CDC42EP4, COG1, FGFR2, KLK10, HOPX, MT1G, INPP4B, HACL2, ICA1, KRTAP9-3, CABP7, PDLIM4, PROX1, SRM, HAPLN1, ATP4B, POU2AF3, SH3BGRL2, IL17RC, NEBL, IZUMO1, IFNA13, GTSF1L, STARD3, BTNL8, GABRP, NRCAM, CLDN15, TRABD2B, MT1H, KCNQ4, CANT1, KLK4, MPV17L, OLFML2B, MARVELD1, TMEM269, SEZ6L2, KCTD1, CYP2S1, SLC25A51, SSTR5, MAP6D1, ANKRD18A, DKK1, SLCO5A1, ATP2C2, TMEM185B, TBC1D16, LRRC74B, PTPRN2, AKR1B15, AXIN2, DENND3, PIRT, SI, RANBP17, OSBPL6, GPA33, C9orf57, LRRC26, TMPRSS4, ATP1B1, SLC2A10, CXXC5, ABHD14A, ZNF358, KNCN, CNTD1, FGD3, TSPAN8, FRZB, NKPD1, SLC29A4, COA3, RBCK1, ELL3, GUCA2A, NR0B1, KLHL26, HES6, TPGS1, KRTAP9-2, ADRB1, TMC4, TNNI3, SLC6A7, SLC26A7, DLGAP1, GPRC6A, CD44, KREMEN2, PON1, PTPRK, DMPK, CCL24, DSP, TOM1L1, PMP22, ABTB3, RNF180, LGALS3BP, RBM11, MAPK4, KLK15, KRT19, MAPRE2, TERT, GALNT18, SLC60A1, SLC44A3, CCDC40, NPHS2, KRTAP3-2, SH2D7, GUCA1A, NDST4, KRT7, GP9, CNGA3, RNF111, ANG, SAMD13, CDCP1, NAXD, HTR3C, RCOR2
Column: 41588_2026_2755_MOESM6_ESM.xlsx-top1k_proteinCoding_gene-Topic17_Gene

Genes (997): TLR10, OR52K2, AKAP19, MYOG, LAPTM5, TBATA, MS4A4A, DSCAML1, C1orf162, HACD4, QTGAL, SLC24A4, BLOC1S6, OR52K1, C17orf107, LAIR1, FJX1, NRROS, LILRA6, MRAS, LAMB3, AVPI1, VENTX, KCNA2, NLRP12, CD109, GBP5, GKN2, HLX, PDE4A, CST7, ZNF385A, GLDN, TM6SF1, LMO2, ST8SIA4, SYK, MB21D2, ASCL2, ASGR2, SAMHD1, SUCNR1, CLEC6A, TNFSF11, SEMA6B, DNAJB5, CD300LB, CEACAM3, TAGAP, SLC25A19, MCEMP1, PHC2, MRC2, C11orf42, CYTH4, RPS16, CTSL, LATS2, GARIN4, KCNK16, EVI2B, LEP, NCF4, CLEC4G, BANP, CYTH1, CLEC4A, HLA-DOA, CD1E, OCSTAMP, SH3BP1, GLIPR2, FGL1, MYO9B, ATF5, GPR132, FFAR2, ASTL, PIK3CG, CCRL2, CXCL14, PPCDC, QKI, TREML1, PIK3R6, SNX31, OR2B11, ZGLP1, XCR1, IFNE, C5AR2, SHISA4, SDS, SELPLG, TNFAIP2, AGO1, BHLHE40, CCDC149, CCL4L2, ADORA2B, SPMIP3, IL1B, OR10G8, SLCO2B1, GLIPR1, DISC1, CLEC4M, DUSP3, FOLR2, GRN, SERPINE3, LYVE1, SIGLEC6, GAB2, GNAT2, BPIFB1, OMG, SMCO4, CXCL8, IL31RA, VIT, IFNGR2, MMP19, FMNL1, PIP, CLIC2, FLT3, SPI1, IL7R, ARRB2, CD33, GGA2, SQOR, EXTL1, SIGLEC10, SCRN1, ARHGAP22, HK3, SORBS3, LGALS2, GPR65, CLEC12A, VASH1, FCGR3A, DNAI2, PILRA, NAMPT, TRDMT1, LAMP3, GRAMD1C, ZIM2, TM9SF4, LIMD1, ITPRIPL2, AGAP3, CEACAM4, DHRS9, RHOG, IFNK, CARD9, NCF2, RHBDD2, NEGR1, PARP10, GNB4, MPEG1, HAS1, TNFSF8, TSPOAP1, SRGN, DEFA4, S100A12, CD163L1, MBL2, ITIH1, TGFBI, ADORA3, SLC31A2, CST11, ADPGK, CXCL13, DGKG, SERPINA2, GHRH, ACOD1, OR10T2, EGR4, NFKB1, CACNA2D4, RASSF4, LRRC27, DNAH11, UPB1, CES1, FGF6, TRIM69, BNIPL, WDFY4, P2RX7, CFP, RTN1, KCNE3, IRF5, RNF135, GSG1, KRT35, DEFB129, TREM2, OR52W1, MYO1G, PIK3CD, ADORA1, SPN, HCST, CD93, GPR84, PTGIR, TRIM71, MARCO, FAM90A1, LILRB4, ZNF267, ST3GAL4, NLRP3, OR10K2, PDE4D, ICAM1, SIGLEC15, GPR33, LGALS12, SSC4D, SEZ6L, LRG1, CD244, APOC4, NUDT1, FCAR, SLAMF8, GNA15, TIPE2, GAPT, TMEM88, LYZ, RUNX3, KRT13, RNASE3, ZEB2, SCIMP, BID, HLA-DQA1, KRT36, UBASH3B, ITGAE, SLC18A1, CLNS1A, TMEM53, OLAH, MAP1LC3B2, ATP6V1B2, CD300LD, UBAC1, SDSL, ETV3L, ACER3, PFKFB3, SLC36A4, MANBA, RGS2, AQP9, ARHGDIB, SERPINB2, DENND5A, KCNMB1, MS4A7, GHRL, GAS7, HTR7, TRAPPC5, TENM4, NLRC4, TAAR1, VPS37C, CYP2S1, FTH1, MS4A6A, GNA13, ALOX5, PGS1, RHOQ, MAST2, FCAMR, BCL2A1, OXER1, CCL22, CLEC4E, PPP1R17, IFNA14, TMEM144, VIM, ADGRE1, SAT1, CYP19A1, S100A4, KCNK13, FADS1, QPRT, IL10RA, PPIF, NR1H2, MEX3C, TCIRG1, SERPINB13, BRCA2, RNASE7, TRIM55, TNFRSF9, CFAP97D1, DAO, PTPN22, CLASRP, PALLD, SPOCK3, F8A2, ICAM5, LIPN, MILR1, DCANP1, SLC22A16, IL1RN, GPR88, CLEC17A, NHLH1, RHBDF2, MEFV, LILRA2, TNFAIP8L2-SCNM1, DST, GALNTL6, OR5B21, GK, VSIR, SERPINA1, DCD, AXL, SPNS3, COL8A2, CD101, BEND6, FRY, PRG2, CPAMD8, ARRB1, HEATR6, RNASE2, SLC43A3, CTLA4, HLA-DPA1, PNPLA1, CD14, PLEK, MYH15, MBD3L5, SIGLEC1, KDM6B, NFAM1, ASCL4, FCGR2A, CSF3R, PDILT, APOBEC3A_B, S100A9, NR4A3, C19orf33, CDH17, PADI1, P4HA2, ANPEP, NAGK, RALA, ITGB1BP2, CD1B, HCAR1, ADGRG5, SSH1, SLCO1A2, DOCK8, GALNT6, PSAP, LCP2, KLF7, CLP1, ADGB, PRAM1, SFTPB, APBB1IP, ZYX, LRTM2, TRIM43, KCNIP1, CD180, SLC15A3, SIGLEC12, SYTL3, PTGS1, LILRB3, STK32B, G0S2, NR4A1, SAXO5, SIRPB1, SCO2, ODF4, TYROBP, MNDA, SLC39A10, HAMP, DNAJC7, SLC22A4, TNF, RAB39A, AOAH, VSIG4, MRPL3, RBM47, CD209, IL16, DNAJC5B, VRK2, PIK3AP1, RAB44, S100A8, IL6R, SH2B2, GUCY1A1, ANGPT1, PLAUR, ADAM19, MS4A6E, MYO1F, ASAP1, RASSF5, CCL19, ANKRD66, SLAMF7, TLR4, LAMP5, A4GNT, LY6K, TARM1, CCL3, PLB1, DPEP2, PDE6C, PFKFB4, LITAF, CLCN1, CMKLR1, TMEM273, YPEL4, PLA1A, LTB, MCOLN2, CD300C, MOB3B, ATP10A, C7orf33, CLEC1A, CD83, RILPL2, GCC1, GPBAR1, INHBA, MPV17L2, RNF144B, S100A3, SH2B3, ADGRD1, SIRPD, PLEKHO2, CSF1R, IL1R1, TIMP1, TKTL2, STK40, RAB14, ZNF366, NKIRAS2, ZC3H3, TLR7, TMPRSS13, FCER2, OVCA2, MGAT1, FYB1, SPATC1, OSCAR, PTX3, FXYD2, NINJ1, CD4, IER5, SLC25A47, ARMH1, ZAR1L, SNCA, ZFP36, DUSP1, RNASE6, IL22RA2, RAPGEF1, PLCL2, CFAP58, ABHD16B, ADAMTSL4, SPATA12, CIITA, BACH1, CD86, PREX1, GCM2, IPCEF1, CLEC7A, IL18BP, ITGAX, CLDND1, PMFBP1, HRH2, RETN, ADRA2B, IRF4, TPPP2, C3AR1, BLVRA, RNF175, CPM, TET2, ARL11, SIGLEC11, ARHGAP31, SLC16A6, CBFA2T3, HPGDS, PURB, LYN, OR10K1, XKR3, TM4SF19, CHN2, PPM1F, TLR8, KAT8, CATIP, A2M, OR5AN1, FHAD1, OR10P1, GPR157, CD300LF, SH3BP2, FLT1, IL10, TCN1, SLC37A2, FIGLA, SLC46A2, SLAMF9, DTNA, TLR6, MEIKIN, GOT1L1, IGFBP7, MFAP4, ATG16L2, OR7C1, SIGLEC14, SIAH1, LRRC25, RGS18, ARHGAP15, CDC37, TYMP, HK2, C9orf72, ALCAM, ATG7, CD226, RHO, FCER1A, LSP1, OR4N5, CD40, GUCY1B1, TGM2, TMEM121B, CARD19, DIO1, MPO, GPR31, ADPRH, PPA2, PTPN1, ICAM4, MPDU1, TULP4, CFAP45, NRIP3, MLLT11, GLT1D1, TEX44, SFMBT2, AIF1, SMCR8, CSF2RB, SIRPB2, ANXA1, RS1, OR4K17, ART3, SLC4A8, GRAMD2B, APOL3, CPNE4, CLEC5A, EEIG2, FCER1G, APOBEC3A, CD274, CYBB, EDDM3B, SSTR4, CD207, RUNX1, PDE6H, KRT80, CTAGE9, C10orf105, ATP2C1, ATP1A4, LYST, PRDM1, APOBEC2, MAFB, APBB3, SIGLEC5, NPFFR1, STK11, CTSZ, ATP13A3, KLHL6, PPM1M, RFTN1, CYB5D1, DMXL2, NEK9, CXCR2, GRK3, EPDR1, ADAM8, STK32C, STEAP4, SNAI1, CLCN7, HCAR3, PSTPIP1, IRAK3, SCARF1, SRC, CD53, PRPSAP1, IL1A, CTRC, ACP5, CRK, HIC1, UCN2, C10orf95, DAPK1, ARL8B, CX3CR1, CHRNG, SLC6A12, ITGA5, P2RY13, CEP63, TPRG1, RBKS, RFX8, RAC2, CCL17, ZNF124, SIGLEC7, PLSCR1, LHX2, FZD2, TUBB6, SCN11A, SERTM2, NDST1, UTF1, S100B, HLA-DRB1, OR10G9, TRAF1, CADM4, PAN2, OLR1, CD72, LPAR3, MED11, SLC12A3, CXCL10, MMP9, PLEKHO1, ADGRE2, CHRNE, IGSF6, CRYGA, TCN2, KRTAP5-9, OAF, TLR1, DCSTAMP, SLC9A9, IDO2, SH3BP5L, DAB2, FAM110A, CLEC4D, IFNGR1, ZNF263, SLC11A1, STX4, MMP8, DUSP22, FAT2, FGD2, SLC35F2, ABTB3, SULF2, INSIG1, PLXDC2, ZNF804A, BCAT1, TNFRSF1B, PDCD1LG2, TOP3A, LIPK, AICDA, KYNU, CEACAM1, AMPD2, ST8SIA1, AMZ2, HLA-DRB5, LRRC37A, RPTN, IKBKE, ITGAM, KCTD12, TMEM71, FPR2, ATP6V1E2, VCAN, TNFRSF10B, DAGLA, NDUFA3, SERPINB7, CREBL2, HLA-DQB1, GPR183, CAPNS2, TNFSF18, OSM, CCR1, IZUMO4, CCDC13, LILRA4, ADA2, ARHGEF2, CCL24, GSAP, RGS10, NUBPL, TNFSF13B, STAC3, PEG3, CD1C, SLC15A4, LAMP1, GSN, LILRB2, TSGA10IP, FGR, PIK3R5, LRTM1, ARHGAP30, LY86, PPT1, HLA-DQA2, GP1BA, RBPJ, MBP, DNASE1L3, MAGEB16, WDR25, KCNC3, IL21R, CCDC170, ZMYND15, TSPAN33, RAB7B, LDLRAD4, RUFY4, CCNA1, PDGFC, IRAK2, CD74, ST3GAL6, ANAPC13, CXCR4, ATP6AP1, TRIT1, NFKBID, TBX6, LILRB1, ZNF516, LACRT, RAB31, SERPINB9, MOB3A, GAS2L3, PPEF2, CIMAP1B, SNX20, SUPT5H, RABGGTA, SLFN11, DUSP2, THEMIS2, CD300A, FCN1, STAB1, CD22, TUBB1, SH3BP5, PARVG, ALOX5AP, IL1R2, ATP1B2, TIFAB, CCR2, SIGLEC9, TNIP1, CLEC9A, USP4, MS4A14, RASSF2, NCKAP1L, MRM2, FBXO41, TVP23A, MYCL, SMAP2, CCL3L1, TRPV2, GYPC, IKBKG, MMRN1, SIRPA, KIF4B, PLXNB2, RPL4, P2RY6, PLAU, EDEM1, CLEC10A, SLC26A9, CD1A, NOD2, GPR137B, UBE2D1, CD80, IL23A, PTGER2, MRC1, SIPA1, CCL3L3, SLCO3A1, HCK, SOCS3, NID1, CD48, CDH5, PLA2G7, CLEC4F, AFF3, TTYH2, SELL, ST18, SIGLECL1, DPH1, MANBAL, MARCKSL1, NLRP1, SIAH3, CSTA, PIGX, CLN8, HLA-DRA, LTA, OLIG1, DAPP1, CXCL16, CALHM6, LILRA5, CD163, THBD, MMP12, LRGUK, EBI3, PTP4A2, TRPM2, FAM124B, LST1, AGRP, CCR7, FPR3, TGM3, ACRBP, TPP1, PTGS2, CD300E, C5AR1, EPHX3, ETV3, NUP62, FERMT3, PLA2G4A, RARB, BTBD19, SLC23A2, CCL1, CYSLTR2, RNASE13, ACSM5, SLC2A3, EREG, TFEC, LPL, TMPRSS11D, CTSB, LTA4H, JAML, NCOR2, DOK3, TAAR5, P2RY14, PES1, FPR1, PLBD1, STX11, CERS3, BPI, TWF2, OR10G7, PTPRC, IFI30, HCAR2, CPQ, CLEC4C, FAM20A, SFMBT1, CASS4, N4BP1, OR10J1, PLIN5, TXLNB, GPR18, LILRA1, TMEM52B, SLC26A11, OR5A2, NFKBIE, ANXA5, FFAR3, TLR3, PNMA5, HLA-DPB1, TREM1, FCRLB, TAS2R40, CST3, RPE, TM4SF5, OR1E2, PLEKHG2, PDCL2
Column: 41588_2026_2755_MOESM6_ESM.xlsx-top1k_proteinCoding_gene-Topic18_Gene

Paper: PMC13649587 (part 6 of 16)
